Paper: PMC4531816
Gene lists read by software from the paper's tables and supplementary files (Rummagene). Names were converted to human gene symbols, whatever the organism studied; row order is not kept.

Column: 12931_2015_Article_251.nxml--Unnamed_0
Caption: serum for 41 different analytes using a combination of Luminex® and ELISA assays (Table **2**)  Effect of COPD exacerbation on biomarkers in human sputum and serumBiomarkerCCL2CCL3CCL4CCL5CCL7CCL8CCL11CRPCXCL9CXCL10ENA-78E-SelectinGDF-15GRO-αsICAM-1IFN-αIFN-βIFN-γIL-1βIL-1R1IL-1R2IL-1raIL-6sIL-6RIL-8IL-10IL-15IL-17IL-18IL-23 p19MMP-9MMP-12MPOTIMP-1TIMP-2TIMP-3TIMP-4TNF-αsTNFR1sTNFR2sVCAM-1VEGF
Genes (25): IL17A, IL15, CCL3, CCL4, MMP12, IL10, CCL7, CCL11, MPO, MMP9, GDF15, CRP, CXCL9, TIMP3, TIMP1, TIMP4, CXCL10, IL1RN, CCL2, IL18, CCL5, IL6, CXCL5, CCL8, VEGFA
